Gene lists read by software from the paper's tables and supplementary files (Rummagene). Names were converted to human gene symbols, whatever the organism studied; row order is not kept.

Genes (12): ADH1C, BCL11A, PBK, FIRRM, MSH2, RETSAT, CENPL, LIN7A, CHCHD3, KDM2B, DDIAS, ERI3
Column: diagnostics-12-02067.nxml--Gene_Name
Caption: The same process was used to select the genes in ERα-negative breast cancer patients (**Table 2**)  Shows genes that correlate positively and negatively with TUBB in ERα-negative breast cancer patientsMSH2CENPLPBKERI3DDIASKDM2BC1orf112CHCHD3BCL11ALOC100505942RETSATLIN7AADH1C

Paper: PMC9498198
